Paper: PMC7093502
Source: Rummagene, which extracts columns of genes from supplementary tables. Genes are given as human symbols even where the study used another organism, and not in the table's order.

Column: 41598_2020_62157_MOESM1_ESM.xlsx-Table_S1-Unnamed_1
Caption: HLA loci, neither in the patient group nor in the control group (Supplementary Table **S1**)  Supplementary table 1
Genes (6): HLA-DQB1, HLA-DPB1, HLA-B, HLA-DRB1, HLA-A, HLA-C
